Paper: PMC11403967 (part 2 of 4)
Source: Rummagene, which extracts columns of genes from supplementary tables. Genes are given as human symbols even where the study used another organism, and not in the table's order.

Column: 13287_2024_3930_MOESM4_ESM.xlsx-Sheet_1-Cluster_1
Genes (307): ACSL1, ACTN2, ADI1, AHSA1, ALDH16A1, ALKBH5, AP2A1, AP2A2, APBB1IP, APEH, APOE, ARAP1, ARCN1, ARF5, ARL3, ARPC1A, ATG3, ATG4B, ATG7, ATP13A1, ATP1B3, ATP6V0C, ATP6V1A, ATP6V1B2, ATP6V1E1, ATP6V1G1, ATP6V1H, BANF1, BOLA2B, BRCC3, BROX, BTK, BZW2, C9, CA2, CAB39, CCT5, CCT6A, CCT8, CD38, CD84, CEP41, CFI, CIB1, CIRBP, CLN5, CLPB, CLTC, CMPK1, COL21A1, COLGALT1, COPB2, COPE, COPG1, COPS8, COX5A, CSDE1, CTPS1, CTSB, CUL2, CWC22, CYBRD1, CYGB, DCAF8, DDI2, DDOST, DDX39A, DDX5, DDX51, DEFA4, DHODH, DHX30, DNAH8, DNAJA1, DNM2, DPM1, DRG2, DYNC1I2, DYNC1LI1, EEF1D, EFHD2, EIF2B1, EIF2B3, EIF2S3, EIF3F, EIF3L, EIF4A1, EIF4A3, EIF5A, ELANE, ELOC, ELP1, EMC2, EMC3, EMILIN1, ENOSF1, EPB41L2, EPN1, FKBP15, FRMD3, FXN, FYB1, GAA, GALNT2, GALT, GAPVD1, GARS1, GART, GCC2, GDI2, GGCT, GHITM, GIT1, GLUL, GMPPB, GNAI3, GOLGA2, GPAA1, GPX1, GPX4, GRWD1, HADH, HARS1, HBD, HDAC2, HEBP1, HLA-DQB1, HM13, HPRT1, HSPA2, HSPH1, IDE, IDH1, IGF2R, IGLL1, IGSF9B, IMPDH2, INF2, IPO7, IVD, KIF4A, KIFC1, KLC4, LAT2, LGALS1, M6PR, MANF, MBLAC2, ME3, MECR, MEF2D, METAP2, MPP1, MRPL40, MRPL41, MRPL44, MRPL58, MRPS35, MRPS5, MTA2, MTOR, MYO1F, MYO9B, NAPA, NCAPD2, NCAPH2, NDRG1, NDUFAF3, NDUFB4, NDUFC2, NENF, NLE1, NMT1, NOP14, NRDC, NRM, NT5C, NUDT1, NUP107, OGT, PAG1, PALS2, PEPD, PGAM1, PGM3, PHGDH, PITPNB, PLBD2, PLCB2, PLPBP, PM20D2, PMF1, PMPCB, PMVK, POLA1, POLD1, POLD3, PPARD, PPIH, PPM1G, PPP1R18, PPP4C, PPP5C, PPT1, PRDX3, PRG2, PRPF6, PSAP, PSMC4, PSMD11, PSMD13, PSMD7, PSME3, PTGES3, PTGR1, PTPN12, PUM1, RAB10, RAB35, RAB5C, RAB7A, RANBP9, RANGAP1, RAP2B, RBM39, RFC4, RFC5, RNF114, RNF126, RPL18, RPL27A, RPL30, RPL32, RPL37A, RPLP2, RPS15A, RPS21, RPS4Y1, RPS6, RPS6KA1, RPS6KA4, RRM1, RTN4, RUFY1, SAMHD1, SAMM50, SCAF1, SCARB2, SCCPDH, SDF2L1, SEC23B, SEC24D, SERPING1, SF3B4, SGTA, SH3BP1, SHTN1, SLC25A11, SLC25A3, SLK, SMC2, SNU13, SNX8, SPATA31H1, SPNS1, SRSF11, STAB1, STAMBP, STK11IP, STUB1, STX8, SULT2B1, SUMF1, TCP1, TDP2, TIGAR, TIMM8B, TJP2, TMEM106B, TMEM109, TMX1, TOLLIP, TPT1, TRIM25, TRMT1, TRNT1, TSFM, TUBA1C, TWF2, TXNDC12, UBE4A, UBE4B, UFD1, UHRF2, UNG, USP48, VAMP8, VAPB, VCPIP1, VPS13A, VPS29, VPS35L, WDHD1, WDR11, WNK1, XPO4, YWHAQ

Column: 13287_2024_3930_MOESM4_ESM.xlsx-Sheet_1-Cluster_2
Genes (28): ACYP1, ANP32A, ARB2A, CAVIN1, CBX8, CNN3, DOCK5, FOXP1, GCHFR, GIMAP1, H1-10, HEMGN, HEXD, HMG20A, HSPB1, IGF2BP2, LYL1, MIDEAS, NUCKS1, PTPN18, RANGRF, RBM42, RCOR3, SMPDL3B, TCF12, THUMPD1, ZKSCAN4, ZNF706

Column: 13287_2024_3930_MOESM4_ESM.xlsx-Sheet_1-Cluster_3
Genes (121): AAMDC, AGAP2, AHNAK, ANXA6, APP, ARID2, ARSD, ATP6V1F, BACC1, C16orf54, CARMIL2, CCDC102A, CCDC158, CD200, CD48, CGGBP1, CHD3, CLEC12A, CMBL, CMTM5, CRYZL1, CTDSPL, CUTC, DAP, DCTD, DDAH2, DERL1, DGKA, EHD2, FBXO10, FCER1G, FGG, GBP2, GIMAP2, GUCY1B1, HCFC1, HDDC3, HDGF, HDGFL3, HDHD2, HMOX2, HOPX, HP1BP3, HYI, IFI16, IFITM1, IGBP1, ING1, INPP4B, INPP5F, IQGAP2, LENG1, LMNB2, LPCAT4, MACROH2A1, MBOAT7, METTL14, MTMR3, MTSS1, MZB1, NMNAT1, NMNAT3, NPR3, NSD2, NUB1, OLFM4, P2RX1, PAFAH1B3, PBX1, PCIF1, PDAP1, PDP1, PDXP, PEF1, PLGRKT, PML, PQBP1, PRKCH, PROM1, PTPN6, PTPN7, QRICH1, RAB17, RAD50, RAD54L2, RBM7, RBPMS, RDH14, RERE, RIN3, RMC1, RNGTT, SCLY, SEPTIN5, SERPINB9, SERPINI1, SH3BGRL2, SP140, STAMBPL1, STING1, STK17B, TAB2, TAF6, TAF7, TBC1D1, TCP11L1, TES, TKT, TMIGD2, TPI1, TRAF3IP3, TRAF5, TRIM68, TSLIG2, UBE3A, UBL5, USF2, VIM, WRAP53, WRN, ZSCAN5B

Column: 13287_2024_3930_MOESM4_ESM.xlsx-Sheet_1-Cluster_4
Genes (275): ABCB10, ABCD3, ACAA1, ACAA2, ACADM, ACADSB, ACAT1, ACO2, ACOT2, ACP2, ACSF2, ACSL4, ACTR1A, ADRM1, AGPS, AGTRAP, AIFM1, AIMP2, AK4, AKAP1, ALDH1B1, ALDH2, ALDH5A1, ALDH6A1, ALDH7A1, AMBP, AMT, ANAPC16, ASPH, ATL2, ATP1B1, ATP2A2, ATP2B3, ATP5F1B, BAG2, BCAM, BCKDHA, BDH1, BIRC6, BPHL, C19orf25, C8orf82, CALU, CANX, CBR4, CCDC50, CISD1, CKAP4, CLPP, CNIH4, COIL, COX6A1, CPOX, CPS1, CPT2, CRYZ, CTNNA1, CTNNB1, CTSA, CYB5A, CYP51A1, DAB2, DBT, DDX28, DDX47, DECR1, DGAT1, DHCR7, DNAJA3, EBP, ECE1, ECH1, ECI2, EEA1, EHHADH, EIF4H, ELOB, EPHX1, EPHX2, ERP44, ETFA, ETFB, ETFDH, FAHD1, FASN, FCGRT, FDFT1, FDXR, FECH, FH, FKBP2, FNTB, FPGS, GAMT, GANAB, GCDH, GCSH, GFM1, GFM2, GGA1, GLB1, GLUD1, GNB4, GNL3L, GOT2, GRHPR, GSPT2, GSTZ1, H1-1, HACD3, HACL1, HACL2, HADHA, HDLBP, HEATR3, HIBCH, HINT2, HMGCL, HMGCS1, HPDL, HSD17B11, HSD17B12, HSD17B4, HSDL2, HSPA9, HSPD1, HYOU1, INPPL1, JUP, KGD4, KRT18, KRTCAP2, LBR, LETM1, LMNA, LONP1, LRP1, LRPPRC, LRRC59, LSS, MARCKS, MCCC2, MEAK7, METTL15, MGME1, MGST3, MMUT, MPST, MRPL1, MRPL38, MRPL49, MRPS2, MRPS23, MRPS9, MT-ATP8, MT-CO2, MT-ND1, MT1G, MTARC1, MTX1, MTX2, MX1, NACA2, NAGLU, NAP1L1, NDRG2, NDUFA12, NDUFA13, NDUFA5, NDUFA6, NDUFA8, NDUFB5, NDUFB6, NDUFB9, NDUFS1, NDUFS2, NDUFS6, NDUFV1, NDUFV2, NFS1, NFU1, NIPSNAP1, NOMO3, NOSIP, NPC1, NPTN, NTMT1, NUP50, OAT, OGDH, OSBPL11, PCCB, PCK2, PDHB, PDHX, PDIA4, PEX14, PGRMC1, PHB1, PHB2, PIGT, PITRM1, PLG, PNKD, PRDX4, PRDX5, PRXL2A, PSMB5, PSMD6, PTGES2, PTRH2, PTTG1IP, RCC1L, RETREG3, RETSAT, RIDA, RMDN3, RPL10, RPL13, RPL17, RPL19, RPL23, RPL24, RPL26, RPLP0, RPLP1, RPS15, RPS29, RRBP1, SARS2, SCAMP4, SEC11C, SEC61G, SERPINH1, SLC25A13, SLC25A20, SLC25A5, SLC5A6, SMIM1, SMN2, SMPD4, SNAP29, SPRYD4, SRP68, SRRM2, SRSF5, SSBP1, STOML2, SUCLG1, SUOX, SZRD1, TBCC, TGOLN2, THNSL1, TIMM23, TIMM50, TIMMDC1, TMED2, TMED7, TMEM192, TMT1A, TOMM22, TOMM70, TONSL, TRAP1, TRMT10C, TSC22D4, TST, TUFM, TXNDC15, UQCRC1, UQCRC2, VAMP3, VAPA, YBX1

Column: 13287_2024_3930_MOESM4_ESM.xlsx-Sheet_1-Cluster_5
Genes (454): A2M, ABCC1, ABI1, ACADS, ACAT2, ACBD3, ACO1, ACOT7, ACTB, ACTBL2, ACTL6A, ACTN1, ACTR1B, ACTR2, ACTR3, ADISSP, ADK, ADPRH, ADPRS, AGFG1, AHCY, AHCYL1, AHCYL2, AKR1C3, AKR7A2, ALAD, ALB, AMPD2, ANKRD13A, ANP32B, ANXA1, AP1M1, AP2B1, AP2M1, APOA1, APPL1, ARAF, ARF3, ARG1, ARHGAP25, ARHGAP45, ARHGDIA, ARHGEF7, ARL8B, ARPC1B, ARPC2, ARPC3, ARPC4, ASAH1, ASCC2, ATG5, ATL3, ATOX1, B3GLCT, BABAM1, BCAS2, BLOC1S6, BLVRA, BLVRB, BRD8, BTAF1, BUB3, C12orf57, C3, CALM1, CAMK2G, CAP1, CAPN1, CAPNS1, CASP8, CAST, CBR1, CBR3, CCDC22, CCDC43, CCT3, CCT4, CCZ1B, CD300A, CD82, CD99, CDC42, CELF1, CEP170, CEP43, CHMP4A, CHORDC1, CLIP1, CLU, CMTR1, CNOT10, COPS3, COPS5, COQ8A, CORO1A, CORO1C, CP, CPT1A, CRNKL1, CRYBG1, CS, CST7, CSTB, CSTF1, CTR9, CWF19L1, CYBA, DARS1, DCK, DCTN1, DCTN3, DCTN5, DENND4C, DERA, DFFA, DIS3L2, DMAP1, DNAJC9, DPP7, DTX3L, DTYMK, EDC3, EEF1E1, EHD4, EIF1, EIF2S1, EIF3C, EIF3D, EIF3G, EIF3H, EIF3M, EIF4G3, EML2, ENSA, EPS15, ERH, ETF1, EXOC3, EXOC4, EXOC5, EXOC7, EXOSC3, EXOSC9, F12, F13A1, FABP5, FADD, FAH, FAM120A, FAM91A1, FANCI, FKBP3, FKBP5, FLII, FN3KRP, FNTA, FTL, GAK, GAPDH, GBA1, GBP1, GCA, GFUS, GLIPR2, GLO1, GMPPA, GNA15, GNAS, GNB1, GNG7, GPD2, GPI, GRB2, GRK2, GSN, GSR, GSS, H1-4, H2BC12, HAAO, HDAC3, HDDC2, HECTD3, HEXA, HK3, HLA-A, HLA-B, HLA-DRA, HLA-DRB1, HLA-DRB3, HLA-DRB5, HMCES, HMGB3, HPX, HSPA4L, IDH3A, IFI35, IGLL5, IKBKB, IMPDH1, INTS6, IQGAP1, IQSEC1, IRAG2, IRF3, ITSN2, KAT2B, KAT7, KMT2E, LAPTM5, LCP1, LCP2, LDHB, LEFTY2, LILRB2, LIMS1, LPXN, LRRFIP1, LYZ, LZIC, LZTFL1, MAN2B1, MAT2B, MCM6, MCU, MDH1, METAP1D, METTL13, MIF, MME, MOB3A, MPO, MSN, MTA1, MTPN, MVP, MYCBP, MYG1, NAA15, NAA50, NAXD, NBEAL2, NCBP1, NCF4, NCK1, NCKAP1L, NHLRC2, NIBAN1, NIPSNAP3A, NME2, NMT2, NSF, NUDC, NUDT19, NUP160, NUP42, NUP54, OAS3, OSBPL1A, OXR1, PAFAH1B1, PAK1, PAPSS1, PARN, PARVG, PCNA, PDCD5, PDCD6, PDK2, PFDN6, PGAM5, PGM1, PHYKPL, PIK3AP1, PIK3CD, PITHD1, PKM, PLEK, PLEKHA1, PLEKHA2, PLXNB2, PNP, POLD2, POTEJ, PPFIBP1, PPIA, PPIL3, PPM1A, PPM1B, PPME1, PPP2R2A, PPP2R5E, PPP4R2, PRKCB, PRMT5, PRPF38A, PRPS1, PRPS2, PRPSAP1, PRPSAP2, PRRC1, PRSS1, PSMA1, PSMA4, PSMA6, PSMA7, PSMB10, PSMB2, PSMB3, PSMB8, PSMC2, PSMD10, PSMD12, PSMD8, PTPN1, PTPRE, PYCARD, PYCR3, PYGL, RAB14, RAB1B, RAB21, RAB4A, RABEP1, RAC2, RAN, RANBP10, RAP1A, RAP1GDS1, RBM27, RBM8A, RCSD1, RFT1, RFX1, RHOA, RIC8A, RIMOC1, RIPK1, RNASEH2B, RNF20, RNH1, RNPEP, ROCK1, ROCK2, RPA3, RPL13A, RPL22, RPL23A, RPS20, RPS26, RPS4X, RPS7, RPSA, RRM2B, RTF1, RUSF1, SAR1A, SATB1, SDAD1, SEC23IP, SERPINB8, SERPINF1, SH3BGRL3, SH3KBP1, SIPA1L1, SKAP2, SKIC3, SKP1, SMAD1, SMAP2, SMG8, SMS, SMU1, SNAPIN, SNCA, SNRNP40, SNX1, SNX12, SOAT1, SOD2, SPATA16, SPEN, SPG21, SQOR, SRM, SRP54, SRPRA, SRSF3, SSH3, SSU72, STK26, STK4, STMN1, STOM, STRBP, STXBP3, SUDS3, SYNJ2BP, SYPL1, TBC1D15, TBCA, TBXAS1, TKFC, TMSB4X, TOP2B, TPD52, TRA2B, TRIM21, TRMT112, TSG101, TSN, TTC9C, TUBA3C, TUBB, TUT7, TXNRD1, U2AF1, UBA3, UBA7, UBE2J1, UBE2K, UBE2N, UBE2Z, UBL4A, UBR1, UCHL3, UGP2, UIMC1, UNC45A, UPF2, USP15, USP3, USP9X, VAMP7, VIRMA, VPS13C, VPS26B, VPS28, VPS33A, VRK1, VTN, WASHC4, WBP2, WDFY1, WDR18, WDR70, WDR77, WNK3, YARS1, YWHAB, YWHAH, ZBTB1, ZMYM4, ZNF787

Column: 13287_2024_3930_MOESM4_ESM.xlsx-Sheet_1-Cluster_6
Genes (78): ACTR5, AGK, ALG10, ARFRP1, ARL6IP4, ATP6AP1, AUP1, CD180, CD81, CDC27, CDS2, CLGN, COX7A2, COX7A2L, CRTC1, CYP20A1, EIF4EBP2, ENDOG, ERO1A, ESF1, EXOC6, FADS2, FNDC3A, GAR1, GLS, GTF2E1, GUSB, HIBADH, HNRNPA0, HSF1, HSPE1, KLF13, LILRB5, LYPLA1, MAGED2, MAVS, MCFD2, MCM3AP, MEAF6, MED30, MEPCE, MRPL42, MTHFS, MYH10, NAPG, NDUFA7, NDUFAF2, NDUFB8, NDUFS4, NOL6, NUP43, NVL, PANK2, POR, PPP1R9B, RBPJ, RPL21, RRP1B, SAFB2, SART1, SCO2, SETD5, SHC1, SLC1A4, SLC7A5, THRAP3, TMCO1, TMPO, TRIM28, TSPYL5, TUBG1, U2SURP, UTP14A, UTP18, WDR6, YARS2, YTHDF1, ZMYND8

Column: 13287_2024_3930_MOESM4_ESM.xlsx-Sheet_1-Cluster_7
Genes (226): ABHD14B, ABLIM1, ACAP1, ACSS1, ADA2, AGO1, ALDH1A1, ALDOC, ALOX5, AMPD3, ANKRD44, ANXA11, ANXA3, ANXA4, AP3B1, API5, ARHGAP1, ARID1B, ARID4A, ARRB1, ATM, ATP2A3, ATP8A1, AZU1, BAD, BDH2, BIN2, BLMH, CAMP, CAPG, CAPN2, CASP10, CDK6, CDKN2AIP, CEACAM8, CFHR2, CLIC1, CNOT7, COPS4, CSRP1, CTSG, CUL4B, CYFIP2, DCAF1, DCPS, DDX23, DDX27, DDX42, DEK, DNAJB1, DOCK11, DOCK2, DOCK8, DPYD, EIF3E, EIF6, ELAVL1, ELMO1, EML3, ENO1, ENO2, EPDR1, ESD, ESYT2, FAM169A, FERMT3, FGD3, FHL1, FMNL1, FRMPD3, GABARAPL2, GALE, GALK2, GBE1, GBP4, GC, GDI1, GFPT1, GLOD4, GMFG, GSTM2, GSTP1, GUCY1A1, H3-7, H4C16, HDGFL2, HEBP2, HK1, HMGN5, HSP90AA1, HSPA1A, HSPA1L, HVCN1, IAH1, IL16, IRF8, IRGQ, ITGAM, ITGB2, ITIH4, ITPR1, KCNAB2, KIAA1143, LANCL1, LARS1, LGALS9, LNPEP, LRBA, LRCH1, LRCH4, LSM2, LTA4H, LTF, LY75, MAP4K1, MAP7, MAPK14, MBD2, ME1, MECP2, MNDA, MSI2, MUTYH, MYO1G, NAE1, NCALD, NCAPD3, NCOA7, NHEJ1, NHERF1, NR2C2AP, OARD1, PAXX, PBDC1, PBXIP1, PCYOX1L, PEBP1, PECAM1, PFN1, PGM2, PIP4K2A, PLIN3, PLP2, PLXNC1, POLR1A, POLR2G, PPP1R7, PPP2R5A, PPWD1, PRDX6, PRSS3, PSMB9, PSME1, PTER, PTGS1, PTMA, PTMS, PTPA, PTPRC, PWP2, QTRT2, RAB34, RAB37, RAP1GAP2, RASA1, REL, RFX5, RIGI, RO60, RP2, RPL11, RSU1, SAMD9, SCRN1, SCRN2, SEPTIN1, SEPTIN6, SETD1A, SH3BGRL, SH3GLB2, SIN3A, SLC25A12, SLC30A7, SLC9A7, SMARCA2, SMARCE1, SNRPD1, SOD1, SPECC1, SPIN1, SRI, SRRT, STAT3, STAT5A, SUB1, SUN2, SYNE1, SYNE3, TAGLN2, TALDO1, TAOK3, TAP1, TAPBP, TARDBP, TBC1D5, TCAF1, TCEAL1, TMEM43, TRAPPC4, TRIM22, TSLIG3B, TSTD1, TXN, UAP1L1, UBE2I, UBE2L6, UBE2M, UBE2T, UBE2V2, USP7, VWF, WDR44, XAB2, XPC, YWHAZ, YY1

Column: 13287_2024_3930_MOESM4_ESM.xlsx-Sheet_1-Cluster_8
Genes (455): AAAS, AASDHPPT, ABAT, ABCD1, ABCF3, ABHD6, ACADVL, ACOX1, ACOX2, ACOX3, ACSM3, AFP, AGMAT, AGT, AIF1, AK3, AKAP12, AKT1, ALCAM, ALDH18A1, ALDH3A2, ALDH4A1, ALG9, ANKZF1, ARFGAP1, ARMCX3, ARSB, ATF7, ATP11C, ATP1A1, ATP2B1, ATP5F1A, ATP5PD, ATP5PF, ATP6V0D1, BCAP31, BCKDHB, BRAT1, BSG, C1QBP, CAAP1, CALR, CASK, CCDC134, CCDC25, CCDC32, CCDC47, CCDC51, CCDC9, CD14, CD163, CD2BP2, CDC23, CDC42SE2, CDC45, CDCA2, CDK1, CENPH, CENPN, CEP20, CEP44, CERS2, CHAF1A, CHCHD4, CHCHD6, CIAO1, CLASP2, CLCC1, CLDN5, CNOT12, CNOT2, CNPY3, COL1A1, COL1A2, COL6A1, COL6A3, COQ3, COX17, COX20, COX6B1, CPQ, CRAT, CRTAP, CTNND1, CWC15, CYB5R1, D2HGDH, DAP3, DCXR, DDA1, DDRGK1, DDX10, DDX20, DDX24, DDX3X, DDX52, DHX29, DICER1, DLST, DNAJB11, DNAJC1, DNAJC3, DNMT3B, DOCK7, DPM3, DYNLT1, EARS2, ECHDC1, ECHDC2, ECHDC3, EDEM3, EEPD1, EHD3, EIF1B, EIF2A, EIF2AK4, EIF2B2, EIF4B, EIF4E2, EIF4G1, ELF2, ELMO2, EMC8, EMD, ENG, EPC1, EPG5, ERGIC1, ERGIC2, ERGIC3, ERP29, ESAM, FANCD2, FASTKD1, FASTKD2, FASTKD4, FDX2, FERMT2, FKBP10, FKBP11, FKBP8, FYCO1, G3BP1, GATM, GDPD1, GEMIN7, GFI1B, GGA2, GGH, GINS3, GLA, GLG1, GNPAT, GOLGB1, GRPEL1, GRSF1, GSTK1, HAUS6, HBE1, HMOX1, HNRNPF, HSDL1, HSP90B1, HSPA14, HSPA5, HSPBP1, HYCC1, IBA57, ICAM1, IDI1, IER3IP1, IGF2BP1, IGF2BP3, IKBKG, ISCA1, ISG15, ITGA4, ITGB1, KDM6A, KIAA1217, KIAA2013, KIF22, KIF5B, KPNA2, KPNA3, KPNA6, LACTB2, LAMC1, LARP4B, LCLAT1, LGALS3BP, LIMA1, LMAN1, LMBRD1, LONP2, LPCAT1, LRRFIP2, LSG1, LTN1, LUC7L, MAOA, MAP4K4, MAPK8, MED24, MED8, MESD, METTL1, MFN1, MGST1, MIA2, MIA3, MIMS1, MKLN1, MLH1, MLYCD, MMAA, MRC1, MRPL10, MRPL12, MRPL15, MRPL2, MRPL20, MRPL21, MRPL27, MRPL28, MRPL45, MRPL55, MRPS14, MRPS16, MRPS18A, MRPS31, MRRF, MSRB2, MT-CO3, MT-ND3, MTCH2, MTFR1L, MTHFD1L, MTHFD2, MTX3, MYO1C, N4BP2, NADK2, NBAS, NCBP3, NCLN, NCOA3, NCOA6, NDUFA11, NDUFAB1, NDUFS7, NDUFS8, NES, NOL11, NOL4L, NOM1, NOP16, NSDHL, NSMCE3, NUBP1, NUCB1, NUDCD2, OBSCN, OCIAD1, OGFOD1, ORMDL3, P4HA1, P4HB, PABPC1, PABPC1L2B, PABPC4, PARL, PC, PDF, PDIA3, PDIA5, PDIA6, PECR, PES1, PIEZO1, PINX1, PIP5K1C, PIR, PKP2, PLA2G15, PLOD1, POFUT1, POLA2, PON2, PPIB, PPIF, PPIG, PPOX, PRAF2, PRKCD, PRKCSH, PRR5, PSEN1, PSMC1, PTRHD1, PUM2, PXDN, PXK, PYCR1, PYCR2, PYGM, RAB12, RAB8A, RBM12B, RBM34, RER1, RFC2, RHOT2, RIOX2, RMDN1, RNF121, RNF170, ROMO1, RPL10A, RPL28, RPL34, RPL4, RPL7, RPN1, RPN2, RPS17, RPS18, RPS19, RPUSD3, RRP12, RRP36, RRP8, RXRA, SAMD4B, SCAMP1, SDR39U1, SEC24A, SEC62, SEC63, SELENOF, SELENOO, SGPL1, SH3GL1, SHANK3, SHMT2, SHOC2, SLC12A2, SLC12A7, SLC16A1, SLC1A5, SLC25A10, SLC25A6, SLC27A3, SLC33A1, SLC37A4, SLC39A11, SLC3A2, SLC9A9, SLIRP, SMG9, SNTB1, SNX17, SNX18, SORT1, SPATA20, SPG7, SPOUT1, SRGAP2, SRPK1, SRPK2, SRPRB, SSR1, SSR4, STAB2, STAU2, STRAP, STX12, STX18, SUMF2, SURF6, SYAP1, TACO1, TAF9, TATDN3, TBC1D10B, TBC1D2B, TBL2, TCF25, TECR, TEX264, TF, TFB1M, TFRC, TGM2, THEM6, THG1L, THOC7, THUMPD3, TIMELESS, TIMM10B, TIMM17B, TIMM29, TM9SF3, TMED4, TMED9, TMEM126A, TMEM161A, TMEM165, TMEM214, TMEM256, TMEM259, TMEM69, TOMM40, TOMM7, TOP2A, TOR1A, TRAM1, TRIM13, TRMT2A, TRPT1, TSC2, TUBB3, TWNK, TXNDC5, TXNL4A, TYMS, UBAC2, UBAP2, UBE2B, UBE2C, UBR2, UFL1, UFSP2, UNC93B1, UQCR10, UQCRQ, URI1, USP10, VDAC1, VIPAS39, VPS41, VRK2, WFS1, YME1L1, YRDC, ZBTB16, ZBTB35, ZC3HAV1, ZEB2, ZFP36L2, ZNF346, ZNF830, ZNHIT6, ZNRD2, ZW10

Column: 13287_2024_3930_MOESM4_ESM.xlsx-Sheet_1-Cluster_9
Genes (167): ABCB7, ABHD16A, ACAD9, ACSL3, ACSS2, ACTG1, ADAM10, ADAM17, ADSS2, AFG3L2, AIMP1, ANPEP, ATAD2, ATP5PB, ATP5PO, ATP6V0A1, ATXN2, B3GAT3, BAG6, BAZ1A, BCKDK, BTF3L4, C1QC, CARHSP1, CAT, CCDC88A, CCM2, CD59, CLPX, CLUH, CNP, CNPY2, COMT, COPB1, COQ5, COTL1, CTSD, CTSH, CTSZ, CYRIA, DCTN4, DDX21, DHFR, DHRS7, DIP2B, DNAJC2, DNAJC7, DNMT1, DUT, EHBP1L1, EIF3K, EPB41L3, F2, FAM162A, FBP1, FN1, G3BP2, GALNT7, GLRX5, GOLT1B, GORASP2, GSDMD, GSTM3, GTPBP4, H1-5, HADHB, HAGH, HEXIM1, HSPG2, IPO4, IPO8, ITGA5, JPT1, KIFBP, KNG1, KPNA1, KRAS, L3HYPDH, LGMN, LIG1, LMAN2, LRPAP1, MFN2, MKI67, MLEC, MRPL11, MRPL19, MRPL22, MRPL23, MRPL37, MRPL4, MRPS10, MRPS22, MRPS25, MRPS27, MRPS30, MT-ND5, NCAPG, NCEH1, NIP7, NLN, NUCB2, NUP58, OMA1, OSTF1, OXSM, P3H1, PALM2AKAP2, PCM1, PDE12, PHKB, PICALM, PIK3C3, PLCB3, PMPCA, POGLUT3, POLE, PRKAG1, PSMC6, PSMG1, PTCD3, PUS1, RAB18, RAB32, RAD23B, RB1, RB1CC1, RCN2, RDH11, RIF1, RPL15, RPS12, RPS3A, SCAMP3, SCP2, SCPEP1, SDHA, SDHB, SEC16A, SEC61A1, SEC61B, SELENBP1, SERPINA1, SMC4, SNX5, SNX6, SPC24, SQSTM1, STAT2, STT3A, SULT1A1, TESC, TIMM44, TM9SF4, TMEM11, TMEM205, TSR1, TTR, TWF1, TXNRD2, UBAP2L, UHRF1, UMPS, UPF1, VPS37A, VWA8, ZNF687

Column: 13287_2024_3930_MOESM5_ESM.xlsx-1G-FL-UCB_Overlap
Genes (1146): AACS, AAGAB, AAMDC, ABAT, ABCA4, ABCB1, ABCB6, ABCC4, ABCC6, ABCF2, ABHD11, ABHD17B, ABITRAM, ABL2, ABRAXAS2, ACAD10, ACBD6, ACOT11, ACSM2B, ACSM3, ACSS3, ACY3, ADCY7, ADGRE2, ADGRG1, ADH1A, ADHFE1, AFF1, AFP, AGFG2, AGO3, AGPAT3, AGPAT5, AGT, AGXT, AHDC1, AK6, AKAP11, ALCAM, ALG1, ALG11, ALG12, ALG5, ALG6, ALKBH2, ALOX12, ALPL, ALS2, AMACR, AMDHD2, ANGEL2, ANKRD12, ANKRD13D, ANKRD26, ANKRD54, ANTXR2, APTX, ARFIP2, ARHGAP12, ARHGAP22, ARHGEF9, ARID3B, ARK2N, ARL14EP, AS3MT, ASAP1, ASB9, ASF1B, ASS1, ASXL2, ATAD2B, ATL1, ATP11C, ATP2B2, ATP5MF, ATP6V1G2, ATPAF1, ATR, ATXN3, ATXN7L3B, B4GALT1, B4GALT7, BAG4, BAIAP2, BAK1, BAZ2A, BBX, BCL10, BCL2, BCORL1, BECN1, BEND5, BICRA, BIRC2, BLTP2, BMP2K, BPGM, BPNT2, BRAF, BRD7, BRF1, BRMS1L, BRPF1, BSDC1, BUD13, BZW1, C11orf98, C19orf38, C1orf52, C5orf22, C5orf24, C6orf47, C7orf25, C8orf33, C9orf40, CAAP1, CACNA2D2, CACTIN, CARD11, CARD9, CARMIL1, CARS2, CASC3, CASK, CASP14, CASS4, CAV1, CBFA2T3, CC2D1B, CCDC102A, CCDC117, CCDC32, CCDC82, CCDC88B, CCDC9, CCDC97, CCNDBP1, CCNH, CCNL1, CD200, CD244, CD36, CD48, CD68, CD7, CDAN1, CDC123, CDC23, CDC42SE2, CDC45, CDCA2, CDCA7, CDH5, CDK12, CDK2AP1, CDK5RAP1, CDK9, CDKAL1, CEACAM1, CEMIP2, CENPB, CENPN, CENPT, CEP192, CEP250, CERS2, CFAP20, CFAP410, CHAF1A, CHCHD4, CHCHD6, CHCHD7, CHD9, CHTF18, CIAO2B, CIC, CIMIP4, CIZ1, CLASP1, CLIC6, CLN3, CLPTM1L, CNNM3, CNRIP1, COA5, COA7, COG1, COL2A1, COMMD2, COX11, COX7A1, CPD, CPNE8, CRIP2, CRTC3, CSGALNACT2, CSNK1E, CSNK1G2, CTNNBIP1, CUEDC2, CUL5, CWC15, CWF19L2, CXXC5, CXorf38, CYB5R4, CYCS, CYLD, CYP27A1, CYP7B1, D2HGDH, DACH1, DAPK1, DCAF11, DCAF5, DDA1, DDX41, DDX49, DDX56, DDX59, DENND4A, DENND4B, DEPTOR, DHCR24, DHPS, DHRSX, DICER1, DIP2A, DLG3, DMAC2, DMAC2L, DMXL1, DMXL2, DNAJB12, DNAJB2, DNAJB4, DNAJC1, DNAJC10, DNAJC11, DNAJC16, DNAJC8, DNASE1L1, DNLZ, DNMT3B, DOK2, DPH3, DPH5, DPPA4, DPY19L3, DSC1, DST, DUS1L, DUSP9, DYRK1A, ECHDC2, ECHDC3, EEF1AKMT2, EEF2K, EEIG2, EEPD1, EFR3A, EHBP1, EHD2, EIF1AY, ELAC1, ELF2, ELK1, ELL, ELOA, ELOF1, ELOVL1, ELP2, EMB, EMC4, EMC7, EMSY, ENY2, EP300, EPC1, EPC2, ERAL1, ERBIN, ERCC1, ERCC6L, ERF, ERGIC2, ERO1B, ETV6, EXOC8, EXOSC5, EZH1, F11R, F8A3, FAIM, FAM111A, FAM120B, FAM133B, FAM168A, FAM193A, FAM20B, FAM234A, FAM241A, FAM50A, FAM53C, FAM76B, FASTKD1, FBRS, FBXL20, FBXO10, FBXO3, FBXO30, FBXO38, FBXO7, FCF1, FCHO1, FCHSD2, FDX2, FERMT2, FGD5, FIGNL1, FKBP11, FKBP9, FMO5, FNBP1L, FOCAD, FOLH1, FOSL2, FOXJ3, FOXK2, FOXO1, FOXO3, FRMD4A, FRMD8, FUT4, FYTTD1, GAB1, GATA1, GATAD1, GATC, GCC1, GCFC2, GDAP2, GEMIN6, GET4, GGA3, GGT1, GIMAP5, GINS2, GIPC3, GMEB1, GON4L, GON7, GORAB, GPA33, GPALPP1, GPATCH4, GPBP1, GPN1, GPN3, GPR108, GPR180, GRAMD4, GRK4, GRK5, GSE1, GTF3C2, GTF3C6, GTPBP10, GTPBP6, GTPBP8, GTSF1, HAUS1, HAUS5, HAUS6, HAUS7, HAX1, HBE1, HBG2, HBZ, HDAC10, HEATR6, HECTD4, HEMK2, HERC1, HERC2, HIF1AN, HIGD2A, HINT3, HIP1R, HIRA, HLA-DRB4, HLA-E, HLTF, HMBS, HMGA2, HMGCR, HMGCS2, HMGXB4, HS2ST1, HSBP1, HSCB, HSD17B2, HSD17B8, HSDL1, HSPA13, HYCC1, IDH3G, IDNK, IDUA, IFIT1, IFT122, IFT20, IFT25, IGF2BP1, IGF2BP3, IGHMBP2, IGSF1, IKZF2, IL3RA, ILRUN, IMP4, INIP, INO80, INPP1, INPP5B, INTS11, INTS2, INTS8, IRAK3, IREB2, IRF2BPL, IRF5, ISCA1, ISCU, ITGA2, ITGA9, ITGB7, ITPK1, ITPRID2, JADE3, JAK3, JCAD, JMJD1C, JUND, KAT5, KCTD21, KDM4B, KDM5A, KDM5C, KDM8, KHDRBS3, KIAA0319L, KIAA1217, KIAA2013, KIF14, KIF1B, KIF2C, KLHL22, KLKB1, KMT2B, KMT2C, KMT2D, KMT5C, KNOP1, KPNA3, KRIT1, KRT19, KRT4, KRT72, KRT80, KTI12, L2HGDH, LAMB1, LAMB2, LAMTOR1, LDLRAP1, LENG1, LEO1, LEPROTL1, LIAS, LILRB1, LIN7C, LIX1L, LLGL1, LLPH, LPGAT1, LRRC41, LRRC8A, LYRM7, MAGED1, MAGT1, MAIP1, MAL2, MAN1A2, MAN1B1, MAN2C1, MANBAL, MAOB, MAP4K2, MAP4K4, MAP7D3, MAPK8, MAPK8IP3, MAPK9, MARCKSL1, MARF1, MAST4, MAT1A, MAX, MBD1, MBIP, MCAT, MCRIP2, MCRS1, MCTS2, MCUB, MDFIC, MDM4, MDP1, MED11, MED13L, MED20, MED22, MED25, MEIS1, METTL14, METTL16, METTL5, MFN1, MGAM, MGST2, MICALL1, MICALL2, MICOS13, MIEN1, MIF4GD, MIMS2, MINPP1, MKRN2, MLF2, MLLT3, MLXIP, MMAA, MMRN2, MMS22L, MND1, MON1B, MON2, MORC2, MORF4L2, MRFAP1, MRGBP, MRPL18, MRPL24, MRPL32, MRPL48, MRPL50, MRPL52, MRPS12, MRPS14, MRPS18B, MRPS24, MRPS34, MRPS7, MRTFA, MRTO4, MS4A1, MSANTD7, MSL3, MSMO1, MT-CYB, MTARC2, MTG2, MTMR14, MTMR2, MTNAP1, MTPAP, MTX3, MVK, MYCT1, MYD88, MYDGF, MYEF2, MYH11, MYH14, MYL4, MYLK, MYO1B, MYO1D, N4BP2, NAA30, NAAA, NACC1, NCDN, NCOA3, NDE1, NDOR1, NDUFA1, NDUFAF7, NDUFB11, NDUFS5, NDUFV3, NECTIN2, NEK6, NEK7, NEU1, NFATC3, NFIC, NFX1, NFXL1, NHLRC3, NHSL2, NID1, NID2, NKAP, NKTR, NLRP2, NMRAL1, NOA1, NOAZFP, NOB1, NOL10, NOL4L, NOL7, NOP16, NOP53, NPEPL1, NRDE2, NRIP1, NSA2, NSD3, NSMCE2, NSUN5, NUBP2, NUDCD2, NUDT15, NUDT6, NUDT9, NUFIP1, NYNRIN, OCIAD2, OGFOD1, OGFOD3, ORC1, ORC2, ORMDL2, ORMDL3, OTUD4, OVCA2, P2RX1, PACC1, PACSIN3, PAGR1, PAK1IP1, PALD1, PAN3, PAPOLG, PAPSS2, PARP12, PARP2, PAX5, PAXBP1, PCGF5, PCMTD1, PCMTD2, PCNX3, PDCD7, PDE3B, PDP1, PDPK1, PDZD11, PECR, PEX11B, PF4, PFKFB3, PGGHG, PHAX, PHF11, PHF12, PHKG2, PHYH, PIAS4, PIEZO1, PIGK, PIK3C2B, PIK3CB, PIP, PIP4K2C, PIP5K1A, PIP5K1C, PIR, PJA2, PKNOX1, PKP2, PLCL2, PLEKHA5, PLEKHM2, PLOD2, PLS1, PLXND1, PMM1, PMS1, PNMA3, PNO1, PNPLA4, PNPLA8, PODXL, POFUT2, POLDIP2, POLE2, POLE3, POLG, POLL, POLR1D, POLR1G, POLR2H, POLR2I, POLR2M, POLR3C, POLR3D, POM121C, POMP, PON1, POT1, PPAN, PPIG, PPP1R11, PPP2R1B, PPP6R2, PPTC7, PRDM10, PREPL, PRIM2, PRIMPOL, PRKAB1, PRKAB2, PRKACB, PRKCI, PRKRIP1, PRNP, PROM1, PRORP, PRPF39, PRR12, PRR5, PRRC2B, PSEN1, PSMD14, PSMF1, PSMG4, PTBP2, PTGIS, PTPMT1, PTPN2, PTPN7, PTPRA, PURA, PWWP2A, PYGM, PYGO2, QPCTL, QRSL1, QSOX2, R3HCC1L, RAB13, RAB24, RAB3C, RAD17, RAD51AP1, RAD51C, RAD54L2, RAD9A, RAF1, RAI14, RALGAPB, RANBP6, RAPGEF6, RARS2, RBFOX2, RBL2, RBM12B, RBM23, RBM4, RBM45, RBX1, RCE1, RCL1, RDH13, REEP5, RELCH, RERE, REXO4, RFLNB, RFX7, RFXAP, RGPD1, RHOF, RICTOR, RINL, RIOK1, RIPOR2, RLF, RMI1, RMND1, RNASEL, RNF115, RNF121, RNF138, RNF169, RNF220, RNF25, RP9, RPF2, RPL22L1, RPL29, RPL35, RPL39, RPP25, RPP40, RPS6KB1, RPS6KB2, RPS9, RREB1, RRP15, RRP36, RSL24D1, RTF2, RTN4IP1, RUFY3, RUNX3, RWDD1, RXRA, RYBP, S100A16, S100B, SAA1, SAP130, SBSN, SCAI, SCARF1, SCD, SCYL3, SELENOS, SELP, SEMA4D, SENP1, SEPTIN10, SERPINB12, SETD2, SETDB1, SETX, SFMBT2, SFR1, SFSWAP, SGF29, SGSH, SGTB, SH3PXD2B, SHOC2, SIGLEC10, SIGLEC5, SIN3B, SINHCAF, SIRAL2, SIRPA, SIRT1, SKI, SLBP, SLC11A2, SLC12A5, SLC12A9, SLC16A3, SLC25A10, SLC25A17, SLC25A22, SLC25A29, SLC25A40, SLC25A46, SLC27A1, SLC27A2, SLC27A4, SLC2A5, SLC33A1, SLC35D1, SLC38A2, SLC39A10, SLC39A14, SLC43A1, SLC4A2, SLC7A1, SLC9A6, SLMAP, SLU7, SMAD4, SMAD5, SMARCA1, SMARCAD1, SMARCAL1, SMG6, SMIM20, SNCG, SNIP1, SNRNP27, SNRPE, SNX24, SNX30, SORBS1, SOS1, SP2, SP4, SPATS2, SPATS2L, SPCS1, SPECC1L, SPINDOC, SPOUT1, SPTY2D1, SQLE, SRBD1, SRD5A3, SRPK1, SRR, SRSF8, SSBP2, SSNA1, SSR3, STAG1, STAMBPL1, STEEP1, STON2, STX16, STXBP5, SULT1A3, SUPT20H, SUPT4H1, SUPT7L, SURF1, SYNE2, SYTL1, SZT2, TAB2, TADA1, TAF1, TAF2, TAF3, TAF4, TAF6L, TAF7, TAF8, TAF9B, TAOK2, TAPBPL, TARBP2, TARS3, TASOR2, TBC1D10A, TBC1D17, TBC1D2, TBC1D20, TBC1D22A, TBC1D22B, TCEAL4, TCF3, TCHH, TCL1A, TDRD7, TDRKH, TEC, TECPR1, TECR, TELO2, TENT2, TEX30, TFDP1, TFR2, TGFBI, THAP12, THOC7, TIMCC, TIMM22, TIMM29, TJP1, TLK1, TLK2, TLR2, TM7SF2, TMBIM1, TMC6, TMC8, TMED3, TMED4, TMEM126A, TMEM161A, TMEM175, TMEM201, TMEM209, TMEM214, TMEM245, TMEM41B, TMEM65, TMLHE, TMOD1, TNRC6B, TOPBP1, TOR1AIP2, TOR1B, TP53BP2, TP53I3, TPCN1, TPM2, TRADD, TRAM1, TRIM13, TRIM27, TRIM4, TRIM41, TRIM5, TRIM68, TRMT13, TRMT2A, TRMT5, TRPV2, TSC1, TSPAN31, TSPAN9, TSSC4, TSSK4, TTC28, TTC7A, TTC7B, TTF2, TTI1, TUBAL3, TUBB2B, TUBGCP6, TYSND1, UBA5, UBE2E2, UBE2F, UBE2G1, UBE2H, UBE2V1, UBIAD1, UBR2, UBTD2, UCK1, UCK2, UFC1, UGT2B4, UMAD1, UPF3A, UQCC2, UQCC4, UROS, USP13, USP22, USP34, USP40, UVRAG, VAV2, VAV3, VEZF1, VKORC1L1, VNN1, VPS37C, VPS50, VPS53, VPS72, VPS8, VRK2, VRK3, VTI1A, VWA5A, WDFY2, WDR4, WDR41, WDR7, WDSUB1, WDTC1, WEE1, WRAP53, WWOX, WWP2, XAF1, XIAP, XPNPEP3, XRCC4, XTBD1, YAF2, YEATS2, YEATS4, YIF1A, YIPF5, YJU2, YPEL5, YTHDC1, YTHDC2, YTHDF3, ZBTB11, ZBTB33, ZBTB34, ZBTB44, ZBTB7A, ZC3H7A, ZC3H8, ZCCHC3, ZCCHC9, ZDHHC5, ZFP64, ZFPM1, ZFX, ZFYVE16, ZFYVE26, ZGPAT, ZHX2, ZKSCAN1, ZKSCAN8, ZMIZ1, ZMPSTE24, ZNF134, ZNF146, ZNF148, ZNF217, ZNF24, ZNF281, ZNF292, ZNF316, ZNF362, ZNF444, ZNF445, ZNF451, ZNF511, ZNF525, ZNF622, ZNF629, ZNF644, ZNF646, ZNF654, ZNF689, ZNF740, ZNF768, ZNG1F, ZSCAN2, ZSCAN26, ZSWIM8, ZWILCH
